Paper: PMC9797115
Gene lists read by software from the paper's tables and supplementary files (Rummagene). Names were converted to human gene symbols, whatever the organism studied; row order is not kept.

Column: JEX2-1-e48-s001.pdf-10-Abbreviation
Genes (8): TSG101 GOLGA2 OCLN QSOX1 ITGB1 KRT19 FN1 CD63
